Paper: PMC7424564
Gene lists read by software from the paper's tables and supplementary files (Rummagene). Names were converted to human gene symbols, whatever the organism studied; row order is not kept.

Column: PRP2-8-e00565.nxml--Kinase
Caption: tyrosine kinases namely EGFR, ERB, and JAK, ZYBT1 is >1000 times less potent (Table **2**)  Activity of ZYBT1 in BTK and other kinases using a kinase profile (IC50 values with range found from three independent experiments in 13 selected protein kinases)BLKBMXBTKEGFRT790MEGF‐R wtERBB2 wtERBB4FGRFRKHCKITKJAK3TEC
Genes (10): FRK JAK3 ERBB4 BLK HCK FGR BMX TEC ITK BTK
